Paper: PMC3601550
Gene lists read by software from the paper's tables and supplementary files (Rummagene). Names were converted to human gene symbols, whatever the organism studied; row order is not kept.

Column: nihms335200.nxml--Gene
Caption: GWAS repository 22, to assess the functional relevance of these reported susceptibility loci (see **Table 1**)  A list of mQTLs associated with Bipolar Disorder in the NHGRI catalog of published genome-wide association studiesThe Gene column is the target gene for the mQTL. P-value is from the association between the corresponding SNP and methylation level. PMID is the Pubmed ID of the study of origin. All SNPs included here satisfy p<10-5 with Bipolar Disorder in the original studyBRRN1C12orf4TEKT1CCL3L3PDK3FLJ35695NECAP1TAS2R48C9orf82FLJ38379GUCY1A3MYOZ3GCKRHLA-CZNF300
Genes (13): CAAP1, CCL3L3, FERRY3, GCKR, GUCY1A1, HLA-C, MYOZ3, NCAPH, NECAP1, PDK3, TAS2R19, TEKT1, ZNF300
